Gene lists read by software from the paper's tables and supplementary files (Rummagene). Names were converted to human gene symbols, whatever the organism studied; row order is not kept.

Genes (52): TRAF6 BCL2L1 TBK1 EGF JUN MAP2K3 IFITM3 MYD88 SMAD3 TNF MAP3K1 BCL2 NLRP3 MAP2K4 IL1R1 ACE BAX BCL2L11 ACE2 CASP3 AGTR1 CCL2 MAVS SOCS3 RIPK1 FADD CASP8 MAS1 PARP1 DDX1 TRADD CASP1 FASLG MAP3K7 BID CASP9 RAF1 TGFB1 BAD KRAS PIK3CA TRAF3 STAT3 CYCS IL6 FAS IRF3 EGFR AGT TNFRSF1A IL1B APAF1
Column: pcbi.1010443.s002.xlsx-S2_File-Representative_genes
Caption: **S2**  Table providing model node annotations.(XLSX)  Click here for additional data file

Paper: PMC9462742
